Gene lists read by software from the paper's tables and supplementary files (Rummagene). Names were converted to human gene symbols, whatever the organism studied; row order is not kept.

Genes (6): C4A, C5, C6, C7, CD4, SLC25A5
Column: neu.2015.4278.nxml-Table-Lesion_level
Caption: whereas three were lost at follow-up because of relocation. Participant characteristics are provided in **Table 1**  Participant CharacteristicsC4C5C6C7C8T3T4T511 C6 T

Paper: PMC5035837
